Source: Rummagene, which extracts columns of genes from supplementary tables. Genes are given as human symbols even where the study used another organism, and not in the table's order.

Genes (22): AKT1, AR, CASP3, CCND1, CDKN1A, CTNNB1, EGFR, ESR1, FOS, HIF1A, HSP90AA1, JUN, MAPK1, MAPK14, MAPK8, MYC, NFKBIA, NR3C1, RB1, RELA, RUNX2, TP53
Column: fphar-13-897966.nxml--Gene_symbol
Caption: HSP90AA1 were used to construct a PPI network using the STRING database (Figure 3F; **Table 4**)  Hub genes of QFJDD against LUADJUNRELAAKT1NFKBIAMAPK1FOSMAPK14HIF1AEGFRARCASP3CTNNB1RUNX2MAPK8MYCCCND1NR3C1TP53CDKN1ARB1ESR1HSP90AA1

Paper: PMC9454399
